Source: Rummagene, which extracts columns of genes from supplementary tables. Genes are given as human symbols even where the study used another organism, and not in the table's order.

Genes (771): ITGA5, ADGRF5, COL2A1, MPIG6B, REG1B, POSTN, PLXDC2, SLC35D1, KNG1, LTBP1, TLN1, PRAMEF22, OIT3, HSP90AB1, KRTAP2-2, FLOT2, PAK1, SERPINF1, TSKU, COL6A1, CMTM6, CFB, ATP1A1, PGK1, LYN, NID1, ECM1, PSMA6, TCP1, PRDX5, KRT80, APMAP, IGLL1, CLRN3, TNXB, SAA2, BTBD8, SHBG, USHBP1, HLA-B, HNRNPM, RASGRP1, C1QA, CSPP1, OLFM4, NHERF1, ITGA2B, CCL5, ICAM3, VCAN, SBSN, CPN1, DSC1, SERPINF2, A2M, ABI3BP, HSPB1, KRT17, HLA-DRA, TXNDC5, BAIAP2, C5, H1-0, TSPAN14, GCA, EPHA5, NUDT16L1, PSMB6, ATP2A3, PIP, F13B, GP1BB, ONECUT1, C7, WDR13, MUC5AC, PLCD3, MYO7B, LTB4R, SLC25A44, TUBA1B, GOLM1, RBP4, ITIH2, RAB6B, MMP9, RAC1, DKC1, PRG4, CFH, IHH, GYPC, COL1A1, PARVB, SLC44A1, STEAP3, SLC1A5, PTPN22, CRP, RAB5C, BASP1, MST1, YWHAQ, LIMS1, SERPINA10, ANGPTL8, CFL1, APOF, SEPTIN14, VWF, ZNF69, HBD, KPRP, SENP7, RAB7A, RAB27B, H4C1, CFHR1, AFM, FETUB, ANGPTL6, DBF4B, SIRPB1, APOC4, HLA-DQB1, GP9, ALPL, ERP44, LRG1, CLIC1, B3GNT5, APOL1, COL3A1, CLU, ANG, DEFA3, RAB1A, AKNA, THBS3, TMEM254, KRI1, CFI, RETN, BCHE, SLC16A3, HPR, ANXA3, ITGB3, MYL12A, EFEMP1, HSPA8, KRT2, APOA4, CYBB, MARCKS, DSC3, KRT75, ENO3, ATP5F1B, MYH11, CA2, CD37, CD14, FCGR2A, SERPINA1, CPN2, SFTPA1, CYBA, CCDC40, PSMA4, GLIPR2, INHBC, TFG, S100A11, CDC42, APOC2, HRG, APOB, SPP2, ADAM10, IL1RAP, KLHDC7A, KIF2A, PRSS1, KRT86, PROC, KRTAP11-1, HMGB2, F13A1, GNPTAB, PON1, EMILIN2, ADAMTS13, STXBP3, GAPDH, RARRES2, MUC1, FCGR3A, KRT16, TMEM209, TGFBI, PCSK4, IGFALS, LDHB, PTX3, RAB14, MARCO, RAP2C, PSMB10, PSMA7, CFHR2, MMRN1, DBH, B2M, ITIH1, LTF, C8A, PCNX3, GP1BA, PTPRF, BSG, UGGT1, FCN2, ANXA1, C1orf56, HGFAC, TUBA4A, MIDN, PRKACB, COLEC10, FAM117A, IGSF8, CFHR5, TTR, GCG, PPP1R15A, RAP1A, CLTC, FABP1, AGRN, MAN2A1, FABP5, LAMA4, CCT8, KRT6B, IFITM1, DDX43, SLC2A1, C2, VIM, THBD, PAIP1, PDCD6IP, KRT83, SERPINA7, LENG8, F2, GNG5, RAB5B, KRT33B, ANXA2, COL4A1, SERPINA6, CFP, CALR, PCYOX1, PLTP, SERPINC1, TSPAN2, TGM3, TRIM3, SFTPD, PRKCSH, PPIB, DCD, CSTA, A1BG, F5, PODXL, SELP, COL4A2, PLG, KRT9, F11R, GPRC5C, KRT85, SRGN, HLA-A, INHBE, MDH2, PSMC2, MYH9, FBLN2, SPARCL1, P4HB, CD59, TNC, LCP1, HAPLN1, FLG, FASTKD3, HMCN1, PARK7, FLNA, XPNPEP2, CASP14, ADGRG6, BCAM, KRT36, PF4, KRTAP4-3, ALDH16A1, RELN, MUC2, PWP2, CAPN1, TFRC, FN1, PRKAR1A, TAGLN2, MUC6, GNAQ, FBLN1, VCP, SLPI, RAB11A, PLEK, CD5L, ORM1, JUP, GNG2, PTPRB, FCN3, CCDC27, ITIH3, DENND2A, C4A, AFAP1, CFAP47, GANAB, CTSD, C1QC, KRT38, ANXA7, KRT5, LUM, CRYAB, SPN, RAN, LAMC3, CEP290, C1R, ACTG1, GNAI2, APOM, HSPD1, JAKMIP3, HRNR, PSMB9, ARHGDIB, LDHA, CD48, H3-3A, GC, STX7, LBP, C8B, HSPG2, PON3, PSMB7, CALM3, ITGAM, RAP1B, MYCT1, CMTM5, CENPQ, SVEP1, PSMB4, ADIPOQ, ENPEP, HSPA1B, APCS, DMBT1, SPON1, SLC2A3, SF3A1, RPL13, NCKAP1L, SAA1, BZW1, MRC1, ANGPTL3, CRTAC1, CES1, HTRA2, SDCBP, CXCR4, GPC3, PTTG1IP, JCHAIN, LRP1, FBN1, FAM76A, SLC25A11, RSU1, CAMP, PGLYRP2, GNB1, APOC3, ARF1, ANK1, RPL18, STXBP5, PROS1, ACTN1, SELL, CAT, NOTCH1, ARPC4, ALB, KRT14, ATRN, PDHA1, CALML5, APOH, ENO1, SERPINA3, KRT3, VLDLR, MAP3K14, MTCL2, RTN3, SORT1, UBE2N, GM2A, MYCBPAP, SPTBN5, IGF2, LRRC37A3, HTRA1, S100A12, QSOX1, HLA-C, CUZD1, ALOX12, HBG2, GRN, VASN, KDM5B, NOTCH3, MYH6, FANCD2, COL1A2, CAP1, APOC1, ANXA6, APOA5, THBS4, NCAM1, C16orf46, LGALS3, VTN, TPP2, MYL6, C3, CEP85L, CRYZ, EHD3, KCTD12, KRT82, LAMB2, ANXA11, COL18A1, ITGB2, MUC5B, SPRR2A, CD109, LCN2, C6, ERI3, NME2, PPIA, SLC6A11, TIMP1, PI16, CD81, AZGP1, HSPA5, CD34, PECAM1, KRT13, ANPEP, CLTA, PFN1, FGL1, UBA52, C4B, LIPE, PSMB1, PRDX1, ALDOA, PTPRJ, KPLCE, F10, ICAM1, HSP90B1, TTN, PRDX2, ASPN, GPI, SLC4A1, ITGA4, VHL, CAVIN2, KRT10, ABCB6, VTI1B, GP5, CCPG1, ITGAL, YWHAG, PSMB3, VNN2, PDCD6, CHMP4A, BTD, RASEF, FERMT3, CPB2, PSMB5, LAMP1, PLA2G7, ATP5F1A, AMBP, EN1, LAMA2, APOA1, ARG1, CFHR4, MYL1, ZNF804B, ACAN, GP2, HPX, LYZ, DCP1B, APOE, ANXA5, C8G, SERPING1, YWHAZ, VASP, CHL1, KRT6C, ITIH4, ZBED11, SFTPB, CD177, KRT78, TXN, FGA, YWHAH, KLKB1, TUBB4B, TPM4, BPIFB1, TPI1, PTGFRN, CASD1, OAF, ACTR2, C9orf43, LPA, SNX3, LAMC1, KIF21A, CDSN, SPINK5, SRI, MATN2, PTPRC, CFAP96, PSAP, HEG1, MPO, SAR1B, MASP1, NUCB1, ATAD5, FGB, HYOU1, CD55, CCT6A, S100A14, HBB, RAB31, PLA2G12B, PIGR, PCSK9, CCT5, FCN1, C1S, C1QB, ANTXR2, VCL, S100A8, CCT7, MVP, CA1, TSPAN33, CLEC3B, MME, MYO1G, NT5E, NCCRP1, TRIM33, CDH5, GPX3, ZBTB45, TF, PSMA5, CA4, ITGA6, FGFBP2, SDR16C5, SSC5D, VNN1, YWHAB, BLMH, H2AZ2, APP, CFAP298, P2RX1, CD47, DHX29, CP, PKM, SERPIND1, PSMA3, SULT2B1, PROZ, THBS1, GNPTG, PZP, MBL2, N4BP3, TM4SF5, CIDEB, CD36, FLG2, S100A9, STOM, H1-10, DSP, WDR33, KRT71, AGT, C4BPA, SAA4, TFPI, KRT1, DPP4, KRTAP1-3, SNED1, LGALS3BP, ACTA1, HP, EPS8L2, ABI1, H1-4, TRIP12, HBA1, LAMC2, GNB2, FCGBP, AHSG, IGFBP3, MADCAM1, RBKS, ZNF93, C1RL, MUC13, F8, LCAT, LDLR, C4BPB, TSPAN9, COL6A6, ITGA1, SORCS2, KRT33A, MASP2, EHD1, KRT77, S100A6, PJA1, PLA2G2A, FTH1, F9, DSG1, SND1, RRBP1, FGL2, YWHAE, CD9, F11, HABP2, CD99, MAMDC2, EAPP, PLS3, STXBP2, CORO1A, MSN, S100A7, KATNAL2, FGG, GGCT, GSTO1, COMP, LAMB1, ITGB1, PDIA3, COL6A3, COL6A2, PSMA1, PPBP, SERPINA4, GOLIM4, ARHGAP10, ARID3B, KRT31, MUC16, CCT3, ILK, FASTKD1, POF1B, CD82, SERPINB1, APOA2, APOD, GSN, ANXA4, CETP, USP39, BGN, CD44, KRT6A, SELPLG, IL17REL, SLC3A2, H3C15, SELENOP, FCER1G, IFI35, GNA13, CD151, GPLD1, FLOT1, F12, C5AR1, HAPLN3, NOTCH2, ORM2, TALDO1, C9, CCDC90B, MPV17, MFGE8, SYMPK, COLEC11
Column: 42003_2022_3481_MOESM6_ESM.xlsx-Fig_1F-Gene_name; 42003_2022_3481_MOESM3_ESM.xlsx-Protein_quant-Gene_name
Caption: for the graphs and charts in the main figures are provided in Supplementary Data **4**  Supplementary Data 4

Genes (183): SELP, ITGAM, ANXA3, VWF, ERI3, SVEP1, B2M, COL6A2, SERPINB1, GNB2, RAB11A, ANXA4, GLIPR2, CLTA, TUBB4B, ANXA6, VTI1B, MASP1, SERPINA4, LTF, ANGPTL8, GPRC5C, MVP, LAMA2, MTCL2, C8G, CORO1A, FBLN2, DBH, KLHDC7A, DMBT1, HGFAC, SLPI, HSPG2, IGFBP3, SERPINA10, SERPINC1, H4C1, GCA, ALPL, HPR, ITIH3, PDIA3, EAPP, COL18A1, BCHE, TSKU, SLC1A5, TSPAN14, CCT8, MMP9, CYBB, CCT7, COL1A2, PTX3, HSPA8, TGFBI, CALM3, FGL1, TM4SF5, TRIM3, RAB5B, KLKB1, OAF, P4HB, PPIB, COL6A6, LDHB, KNG1, LAMC1, S100A8, F13B, MPO, LCN2, CEP85L, F8, MATN2, CCPG1, GNG2, FCGR2A, HLA-A, VNN1, CD55, ZNF69, CD5L, ORM2, S100A9, JCHAIN, FLOT2, COL1A1, MYL12A, FN1, STX7, SFTPB, GOLIM4, NID1, LAMB1, CLU, KIF21A, COL3A1, STXBP5, RRBP1, ARPC4, PTPRC, RAB27B, GAPDH, CRP, FBN1, SELL, CYBA, INHBE, HLA-DQB1, LTB4R, HYOU1, COL6A3, CLTC, RAC1, APOA1, COL6A1, C16orf46, USHBP1, SLC35D1, RAB14, CFP, RELN, ANXA5, S100A12, GSN, APMAP, RBKS, MASP2, MYL6, SERPIND1, N4BP3, ARF1, MDH2, OLFM4, GNAI2, ANPEP, RAB6B, APOF, FCN3, EMILIN2, SAR1B, CD59, F11, RAB7A, GNG5, TFPI, CHL1, GNB1, COL4A1, AGT, BGN, PIGR, BASP1, VCAN, CALR, C3, APOL1, HMCN1, A2M, ITGB2, MAMDC2, RASEF, HRG, GPLD1, TTR, MYL1, PSAP, BSG, DEFA3, ECM1, LBP, ANGPTL3, ACAN, COL4A2, TNC, MYH9, FGL2, STOM, CD177, CFH
Column: 42003_2022_3481_MOESM6_ESM.xlsx-Fig_1G-Gene_name; 42003_2022_3481_MOESM4_ESM.xlsx-sepsisvscontrol-Gene_name
Caption: for the graphs and charts in the main figures are provided in Supplementary Data **4**  Supplementary Data 4

Genes (69): B2M, CALM3, PTPRC, ARPC4, RAB7A, COL1A2, C3, COL6A3, S100A9, RRBP1, LAMA2, ARF1, GNG2, COL6A6, GSN, RAB11A, COL1A1, S100A8, MPO, SAR1B, GNAI2, GNB1, ANPEP, FN1, HLA-A, LBP, VTI1B, RELN, C8G, TNC, CYBA, IGFBP3, CORO1A, COL3A1, PDIA3, ITGB2, ITGAM, LCN2, CLTC, RAC1, HYOU1, H4C1, STX7, LAMC1, VWF, MDH2, CYBB, GNB2, MMP9, COL4A2, LAMB1, COL4A1, SLC1A5, FCGR2A, RAB5B, CLTA, SERPINB1, LDHB, COL18A1, GNG5, COL6A2, AGT, MYL6, HSPG2, P4HB, COL6A1, CALR, HLA-DQB1, HSPA8
Column: 42003_2022_3481_MOESM6_ESM.xlsx-Fig_1H-Gene_name
Caption: for the graphs and charts in the main figures are provided in Supplementary Data **4**  Supplementary Data 4

Genes (6): C3, PSMD1, C2, C4A, C5, RPS5
Column: 42003_2022_3481_MOESM6_ESM.xlsx-supplementary_table_1-N0
Caption: for the graphs and charts in the main figures are provided in Supplementary Data **4**  Supplementary Data 4

Genes (15): KLKB1, TNC, OLFM4, CD59, LAMA2, SELL, H4C1, SVEP1, HMCN1, CLU, VWF, VCAN, ANPEP, NID1, CRP
Column: 42003_2022_Article_3481.nxml--Protein
Caption: we further expanded the sample of plasma exosomes from sepsis-induced ALI patients (n = **1**)  The differentially expressed proteins between the LC-MS/MS and PRM patient cohortsOLFM4APNHIST1H4AVWFTNCVCANSVEP1LAMA2NID1CD59SELLHMCN1CLUKLKB1CRP

Genes (17): NID1, ANPEP, VCAN, KLKB1, CD59, PIGR, TGFBI, LAMA2, OLFM4, SVEP1, SELL, HMCN1, CLU, VWF, HSPA8, H4C1, TNC
Column: 42003_2022_3481_MOESM5_ESM.xlsx-Protein_result-Protein; 42003_2022_3481_MOESM5_ESM.xlsx-Peptide_result-Protein_Gene
Caption: we further expanded the sample of plasma exosomes from sepsis-induced ALI patients (n = 1**3**)  Supplementary Data 3

Paper: PMC9170685
